Paper: PMC8977349
Gene lists read by software from the paper's tables and supplementary files (Rummagene). Names were converted to human gene symbols, whatever the organism studied; row order is not kept.

Column: 41392_2022_915_MOESM1_ESM.docx-0-BAX
Caption: reflect the long-term high tumor burden in vivo, tumor cells were repeatedly challenged with CD**1**  Supplemental Materials
Genes (5): CDK14 CDK6 BCL2 BAX HRK
